Paper: PMC2361501
Gene lists read by software from the paper's tables and supplementary files (Rummagene). Names were converted to human gene symbols, whatever the organism studied; row order is not kept.

Column: 93-6602813a.nxml--Unnamed_1
Caption: (P<0.005) out of 2316 varying genes that distinguished high-grade tumours from PUNLMP/low-grade tumours (Supplementary **Table 2**)  Informative genes that distinguish high grade Ta tumours from PUNLMP/low grade Ta tumoursFLJ13725CDK4ARHQDBIYWHAZH2AFZVDAC3MAC30ILF2LEREPO4PSMB7TAGLN2PSMA6AKR1A1PRDX1C13orf12JUNDFNBP3
Genes (15): AKR1A1, DBI, H2AZ1, ILF2, POMP, PRDX1, PRPF40A, PSMA6, PSMB7, RHOQ, TAGLN2, TMEM97, VDAC3, YWHAZ, ZC3H15
